Gene lists read by software from the paper's tables and supplementary files (Rummagene). Names were converted to human gene symbols, whatever the organism studied; row order is not kept.

Genes (90): ABCB9, ACOT8, ADGRA1, AGL, AKIRIN1, ANGPTL4, ANGPTL8, ANKFY1, ANO2, AP2A2, ATAD5, B3GNT6, C19orf12, C20orf144, CAP2, CDK5RAP3, CEP295NL, CKMT2, COQ10B, CRYBB3, DIRAS2, DOHH, DPYS, DRC4, ECH1, ERN1, FADS3, FAM110B, FAM149A, FBXL7, FILIP1, GADD45B, GRK4, H2BC15, HAX1, HOXD8, IRGQ, KATNB1, KCNK15, KIAA0930, KIAA1614, LDLRAD1, MAZ, MIMS2, MPPED1, MS4A10, MSH5, MVB12B, N4BP1, NEIL1, NKD2, NTRK1, OLFML2A, OR1A1, PEAK3, PMEL, POU6F2, PPDPF, PPFIA4, PRCC, PREB, RHO, RIMS1, RNF180, RTN2, SKA3, SLC38A8, SLC4A2, SLC5A9, SLC6A12, SMARCD2, ST3GAL1, STX7, SUPT20HL1, TBC1D16, TBC1D20, TEKT3, TMEM184B, TMEM220, TNNT1, TRIM39-RPP21, TUBB3, UNC13D, VASH1, WFS1, WNK1, XAB2, ZBTB16, ZNF746, ZSCAN16
Column: 13287_2020_1622_MOESM6_ESM.xls-down_Diff_vs_Undiff-Unnamed_7
Caption: miRNAs, and mRNAs are shown in Supplementary Tables 1, 2, 3, 4, 5, and **6**  Additional file 6: Table S6. The expression profiles of downregulated mRNAs in differentiated and undifferentiated hDPSCs. (XLS 108 kb)

Genes (10): ARHGEF38, CLCN7, DIPK1B, DNPEP, FABP4, FABP9, HFM1, IGFL1, PAX2, PMP2
Column: 13287_2020_1622_MOESM1_ESM.xls-up_Diff_vs_Undiff-Unnamed_20
Caption: to fold change (greater than 2) and P value (less than 0.05). Among these, 4**1**  Additional file 1: Table S1. The expression profiles of upregulated lncRNAs in differentiated and undifferentiated hDPSCs. (XLS 72 kb)

Genes (22): BARX2, CATSPER2, CCDC28B, CFTR, CPXM2, CTXN3, GSPT1, HAT1, IQCC, PARD6G, PDK1, PLAAT1, RABGAP1L, RPTOR, SH3RF3, STRC, TMEM132D, TWSG1, TXN, WWOX, YY1, ZNF668
Column: 13287_2020_1622_MOESM2_ESM.xls-down_Diff_vs_Undiff-Unnamed_20
Caption: differed significantly from those in the undifferentiated group according to fold change (greater than **2**)  Additional file 2: Table S2. The expression profiles of downregulated lncRNAs in differentiated and undifferentiated hDPSCs. (XLS 119 kb)

Genes (66): ABHD2, APBB1, AVPI1, BACC1, BCL6, BEX3, C11orf96, CCDC124, CCNI, CEBPD, CLEC16A, COQ10A, COX7C, DAD1, DDIT3, EIF1, EIF3D, FBN1, FBXO32, GLS2, GOLM1, H2AC19, H4C3, HLA-C, IL2RB, ISOC2, LDHA, ME1, MGST3, MT-CYB, MT-ND1, MTFMT, MYL6, NACA, NNMT, PGAM4, PLEKHO2, PRDX1, PSAP, PSMB4, PSMB7, PSME2, RASL10A, RPL35, RPL37, RPL37A, RPL39L, RPLP1, RPS23, RPS28, RPS29, RPS4Y2, RPS6, RTN4, S100A6, SAA1, SAT1, SHB, SKP1, SOD2, STYX, TGIF1, TMSB4Y, TWF2, U2AF1, UBC
Column: 13287_2020_1622_MOESM5_ESM.xls-up_Diff_vs_Undiff-Unnamed_7
Caption: undifferentiated group according to fold change (greater than 2) and P value (less than 0.0**5**)  Additional file 5: Table S5. The expression profiles of upregulated mRNAs in differentiated and undifferentiated hDPSCs. (XLS 88 kb)

Paper: PMC7071724
